Paper: PMC4085128
Source: Rummagene, which extracts columns of genes from supplementary tables. Genes are given as human symbols even where the study used another organism, and not in the table's order.

Column: v1.xml-Table_1-NCBI_Gene_Symbol
Genes (16): COPS5, CUL3, DCAF16, FBXO11, FBXO28, GNB2, KLHL25, NACC2, PPP1R7, RCHY1, RNF25, TRIM61, TRIML1, UBAC2, UBR2, WSB1
